Paper: PMC8743500
Source: Rummagene, which extracts columns of genes from supplementary tables. Genes are given as human symbols even where the study used another organism, and not in the table's order.

Column: ijgm-15-103.nxml--mRNA
Caption: (Figure 5A). Nodes of degree ≥ 2 in the mRNA–miRNA network are shown in **Table 1**  The Nodes with Degree of ≥ 2 in the mRNA-miRNA NetworkSymbolMYCCXCR4SOD2MIFID1DDIT4S100A12PDK4
Genes (8): CXCR4, PDK4, MIF, DDIT4, SOD2, S100A12, MYC, ID1
